Paper: PMC7460174
Gene lists read by software from the paper's tables and supplementary files (Rummagene). Names were converted to human gene symbols, whatever the organism studied; row order is not kept.

Column: ijerph-17-05978.nxml--Unnamed_0
Caption: the obtained responses with mild or medium strength. Table 2, Table 3, Table 4, **Table 5**  Gender as a factor significantly influencing opinions and attitudes to AATStatementS103S11S13S1512S17S18S19S20S21S22S23S24
Genes (9): RPS13, RPS15, RPS17, RPS18, RPS19, RPS20, RPS21, RPS23, RPS24
